Paper: PMC11702699
Gene lists read by software from the paper's tables and supplementary files (Rummagene). Names were converted to human gene symbols, whatever the organism studied; row order is not kept.

Column: media-2.xlsx-DMSO_2CLC_v_DMSO_mESC-kmed_id
Genes (8): C12orf57, C2, C3, C4A, C5, C6, C7, C9

Column: media-2.xlsx-dTAG_24hr_v_DMSO_24hr-kmed_id; media-2.xlsx-dTAG_7d_v_DMSO_7d-kmed_id; media-8.xlsx-S1G-cluster
Genes (5): C2, C3, C4A, C5, C6
